Gene lists read by software from the paper's tables and supplementary files (Rummagene). Names were converted to human gene symbols, whatever the organism studied; row order is not kept.

Genes (2355): HARS1, NOC2L, ADAMTS14, R3HDM2, TBCB, DUSP4, TVP23B, NSMCE1, CDC42BPB, BPTF, CDC42EP3, KRTAP5-7, POU2F2, NRG4, TAF1C, SMN2, POFUT2, POM121, FKBPL, RPS23, RPS17, MFAP5, PHACTR4, TMEM218, ATP10B, PIGQ, VPS9D1, FFAR3, ZNF562, GLTPD2, UQCC1, STX7, DCPS, TMEM144, USP36, ARHGAP8, MSRA, TMEM184A, ZNF703, SELPLG, EIF2AK1, AFF3, D2HGDH, LTBR, ZNF738, C10orf105, UBE2O, OGFR, PZP, GEMIN7, NHLRC2, ACOT1, PARP10, USHBP1, ATF3, C15orf40, GLIPR1L2, RPL36AL, CHD2, YWHAZ, OLFM3, TAPBPL, DFFA, YPEL2, CTNS, CSNK1A1, CDS2, MCM3AP, SLC25A1, ERICH5, GPBP1L1, PRR5L, F10, RARB, C4orf36, WFDC10B, SPNS2, LCA5L, C5, ITPRID1, GADD45GIP1, TAP1, SCP2, HIBCH, ARB2A, ZNRD2, OARD1, STYK1, KIF6, NFXL1, PLGLB1, ADAM9, LEFTY2, GOLT1A, CLMN, STYXL1, MED13, POGZ, ULK4, PANX2, MRPL34, PCNX1, OCLN, YAF2, NUSAP1, TRPM2, NKAIN4, RASSF1, NT5C3B, NUAK1, NUDT5, ARL5A, KIF20B, RPUSD3, TRAF3, RNASEH2B, NT5C, SPATA3, GAS2L1, RHCE, SEMA3C, PTPRC, GNRHR, ZNF334, MANF, TSPAN17, MYLK2, VPS51, SERPINF2, LIG3, PHF20, COLEC11, AGBL2, GGACT, STT3A, BMPR1B, CAMK1D, CFAP69, PYROXD2, CCDC80, FCRLA, RAP1GDS1, SFMBT1, TMPRSS5, NTN5, ADPRS, ACAA1, PCSK7, CIMIP1, ZNF589, MUL1, ATP2A2, PCDH9, CCHCR1, HMX3, LINGO1, CLEC2D, SCLY, FOSL1, CTXN1, BLTP3A, HEATR4, PIGV, ZNF93, CCDC7, FIS1, P2RX4, SAP130, METTL16, TRIO, TNFAIP2, SLC35E4, SLC25A26, ACOT8, DRC2, REG3A, ZFAND5, JAG1, ZNF415, VSX1, EIF4G2, MS4A8, RRAGD, REXO2, CNTNAP3, SLC25A3, GSX2, HIGD1A, WDR73, ANKRD33B, GRAMD1B, GSTM1, TOP3A, ATRIP, SAMD3, METTL1, AURKC, ACSF3, GATC, DHFR, MICA, ARHGAP11A, NDUFA10, EMC1, POLR1D, FBXO32, NDUFS1, PICK1, TFAP2C, FAAP20, CYP4F11, HLA-DQB1, LIN7B, MRPL18, CASP7, RPLP2, FGGY, STAP2, CNTN2, ZNF528, EBAG9, ADTRP, CXCL14, GPCPD1, GPNMB, CEP19, PREX1, SIRPB1, TAS2R20, NSUN2, EHD2, CWF19L1, CYBRD1, RGPD8, CLEC4A, PON1, FAM227B, FAM78B, JPH3, CEACAM4, PNPLA2, RCVRN, RBM23, TCTN2, IER3IP1, KRTDAP, S100A13, CLEC3A, IQCN, FOXD4L1, ZNF324, MYADML2, ZNF577, TPGS2, IFFO1, GPR162, STRC, ARHGEF5, GPR35, KLRC2, MAP3K21, ZNF35, UTP18, SOHLH2, C16orf96, CPSF2, DRD1, ZNF584, RASSF4, NPIPA2, RNF141, SLC25A30, DOCK8, HLA-DQB2, ZKSCAN2, NKAIN1, RFTN1, PRKRIP1, SH3BP5, WDSUB1, SYK, LRPAP1, EFTUD2, CHEK1, RNF212, RP9, TSGA10, SMTNL2, SMC2, FAM229B, PDCD5, HS3ST1, GTF2H1, GNRH2, AS3MT, MYH9, SF3B2, NFIL3, KCNK12, COX16, DHX35, MPZL1, GNG5, PELI2, PEX13, PCDH20, MYC, NOP53, MAPDA, AMY2B, LIPT1, NFKBID, DQX1, FRA10AC1, CA4, ERCC5, SCRG1, IRAK1BP1, EVI5, URGCP, S100B, MGMT, ZNF347, ARHGAP28, ARL6IP1, INTS7, CHORDC1, FMO2, H3-3A, ICAM2, C2orf42, HIF1A, PRPF19, POLR2A, SDK1, SLFN5, EI24, MXRA7, SLC25A27, VSIR, AGPAT3, IRF8, IL16, PLEKHJ1, CFAP44, RBM5, TUBB2A, CLIP2, CNKSR1, ERP29, CHAMP1, ZNF124, OPRL1, PGM2, SHISA3, FRMD3, PLAAT1, NELFB, CAV1, PKIB, ATL2, SPSB2, ZNF559, UNC5D, NDUFAF1, SYDE2, DRC5, C1GALT1, CCDC81, CLEC18A, OR2L13, PPCDC, SLC39A11, LGR4, EIF2B2, PRC1, XRCC5, HLA-DQA1, OTX1, NUTM2E, EPOP, GCSH, NPR2, CENPP, USP21, CHRFAM7A, OTUD3, DDX59, LRRC37A2, C2orf66, BAG2, TBC1D17, TRIM4, FAT1, DHRS4L2, SHARPIN, C1QTNF7, NPRL3, EPPK1, STK10, CD7, FXN, PKIA, PAAF1, TUBGCP3, F2R, RPP30, SHBG, DCT, SELENBP1, OR10AD1, LENG8, RND1, RFT1, TRMT61B, FBLN5, HAAO, NOSTRIN, CLYBL, VPS4A, PPARGC1B, OGFOD2, TRAF3IP3, CARS2, UBE2D3, GTSF1, CUTA, SLC38A8, ZSCAN23, RBM26, TMEM8B, TFIP11, TDRD5, CHTF18, PNO1, OR7D2, TPRG1L, GSE1, GSTM5, ADHFE1, PDE9A, APH1A, RASGRP1, NAA15, SEC13, ZNF618, MALRD1, NR4A2, KLHDC3, ADORA2B, STAG3, PRR29, TIMM44, TCF19, PAX8, PIDD1, SELENOK, GCDH, SMAD6, TSPAN11, MASP1, DDTL, TRIT1, ANKRD36C, SLC68A1, CFHR1, PRSS37, POMZP3, HLA-G, ORC6, COMMD9, B3GNT7, H3-5, SLC35E2B, SEMA5A, PXT1, RHD, ABCG1, TXNL1, HIF1AN, TNNI1, CD47, CPPED1, ZNF580, YWHAB, ZNRF2, NIBAN2, PROM1, ITPA, DNTTIP2, AMIGO1, GSDME, CAMKK1, HPR, PEAK1, PRDM15, SMIM19, PRDM16, BUB1, TYW1, GABRG3, WASHC3, KRR1, ZFAND2A, UNC119, ACP3, MS4A14, FAM120A, PLAU, SRP19, KIF27, PYCR1, SLC39A14, NXPE3, HPX, EGR1, KDM4D, PCDH12, RDM1, LAMTOR5, STK38L, YBEY, SRSF6, FAM89A, HLA-A, TMA16, ASB8, ADGRL2, LAMC2, CASP14, TCIM, PLA2G2A, PRXL2B, SLAIN1, RMI2, CAST, TMC2, HSD17B12, UQCRFS1, PLAAT2, TUBA1C, PHLDB1, UBE3C, GPR108, ACTR3C, ZNF546, MLYCD, CAMSAP3, SSBP4, CASS4, BLOC1S3, TNFRSF13C, LINS1, SATB2, ERICH4, ODAD1, STKLD1, TBPL1, LIN52, TMT1A, BRF2, PLA2R1, ATP6V0E2, CD2AP, ALDH16A1, CSRP2, NPAT, CCDC60, CKAP2, VWA5B2, ASAP3, PARP11, POC5, METTL18, RPE65, COX7A2L, ATF2, MMAB, LRPPRC, SLC37A1, KRTAP5-9, CPAP, MAP3K10, PCARE, HEXD, GMDS, TXK, FSCN2, ZNF454, DSE, LYLDT1, NRSN1, SHH, BRPF3, CCDC66, TYMP, PPIL6, STARD3NL, TNFRSF4, LSMEM1, CDRT4, FAM47E-STBD1, ZNF880, DPH3, ITGB1BP1, C20orf202, INVS, RBFOX2, HAPLN4, HSH2D, DCK, FBXW5, BDH2, EMC2, NPIPB7, FIMP1, LFNG, TGOLN2, ZNF615, TRPV2, ACCS, PTGER3, SPG7, TEX264, TTC3, EBPL, ZMPSTE24, METRN, SPNS3, KNSTRN, NR1D2, DRC8, CBR3, KCTD21, DLG5, PEMT, ARHGEF7, TPPP2, MTFR1L, BAX, CTTNBP2, MRPS9, TMEM268, CEBPA, DGCR2, DCBLD2, PNOC, SIRT3, ATP23, ZNF418, PNMA1, SPIRE2, LRRC61, ELAVL2, CHI3L1, NXPH1, PRPF4, PHYHD1, SLC9A2, SLC5A9, SLC38A11, UQCRQ, DUSP7, PML, MLH1, SLC1A4, TTC38, MIP, POLR2E, INHA, TCEA3, MEPCE, ASCC1, LDLRAP1, HAX1, UROS, SPTLC3, SNCB, SNAI2, LYNX1, ST7L, SYCE1L, MOGS, KLHL24, ZNF621, WDR18, HADHB, ZNF107, CYP27B1, NEK9, MAPK12, GAS6, ETFDH, EPHX1, ZNF286A, ITPRIPL1, RHEB, TAF1A, CLVS2, SUPT5H, FAN1, LSM6, STOX1, TMEM229B, YIF1B, ZP1, SOX2, ROGDI, SYCE3, CNTNAP2, RPS25, CLBA1, GAREM1, RNF123, ZNF337, XKR7, PYGO2, MGRN1, ARF1, ZNF717, TMPRSS9, CCDC174, TMEM242, CNPY4, MTG1, HSDL2, FTH1, TMEM150A, TSLP, CEBPZ, CIMAP1B, DEFA1, C19orf12, F3, C2CD4D, NSRP1, FAM153A, JPH1, CCR10, EPB41, ERVMER34-1, CSTB, LURAP1L, NDUFAF4, CCDC167, DIRAS3, RMND1, MED24, MUSK, MST1, USP47, INTS12, TDRD6, ACAP2, SP1, GPR4, CLUL1, CCDC112, DCDC2B, DNLZ, PCDHB10, TICAM2, NTSR1, PIM3, ANKRD17, DRD3, SLC17A9, H2AJ, TNFSF8, PYROXD1, CLEC17A, ICE2, AP5B1, C16orf89, CD248, CACFD1, MYOM2, PCDHA13, NUDCD3, ZFPM1, ADSL, DKK1, PPIL1, DCTN2, TYW3, MOCOS, PROCA1, CCNDBP1, ASB5, SRR, NUTM2B, RAD54L2, C19orf73, TRPT1, CBLN3, ZC3H12D, AKT1S1, HYDIN, ZNG1A, POLE3, PCGF1, LSG1, LRRC8D, MED7, WNT9B, WBP2, PRXL2C, LCN6, DAD1, TRIM2, FBXO27, OR5K2, ZNF174, FOXQ1, PHF11, CEACAM21, MGAT5B, RPS28, AKAP3, MRPL49, CALML3, HNRNPUL1, EDEM1, DRAM2, NHSL3, TRIM35, KLRC1, EMID1, HENMT1, RPL29, DHH, MAP4, DPAGT1, DLG1, ANXA11, CEP192, ROPN1L, SPRR2A, NR1H3, HNRNPA1L2, CCDC152, MEF2A, RTN4, PIGX, KLB, CDH3, COMMD8, ZNF749, ATXN7L3, SNX1, MRE11, RAB25, CPNE1, PSD4, ZBED8, TOGARAM2, TADA2A, CRABP1, CEP20, DBH, GJC3, OR1L8, FAHD1, EPCAM, FN1, KCTD15, COQ7, H4C8, GSTT2B, TMEM151A, PCDHA7, GSTZ1, SDCCAG8, PRR19, HLA-DOB, PEX11A, NTN4, SNAP91, FOSB, INTS1, KRTCAP3, EFCAB13, OAF, KIF25, CTBP2, PEX5, FILIP1, PDE10A, ACOT2, TBX6, LGMN, C1orf50, MICB, SRA1, DYNLT2B, MRI1, VTA1, ZNF382, CEP250, IL18, ZNF266, BRD1, CIB2, FYTTD1, DNTTIP1, TLCD3A, FAIM, HYAL3, GALP, TC2N, DCAF4L1, MTCL3, ZNF432, HAUS2, TSNARE1, CEP41, CD33, RGS7, PEX26, ESS2, MB21D2, COL28A1, SQSTM1, RESF1, PTPN20, GPT, PLEK2, NAA60, SCAF4, HTT, HPS4, NF2, KRT6B, COG6, SUOX, HECTD4, IL6ST, GFM1, LNP1, SCAND3, FAM180B, MLF2, FLYWCH1, ATG14, METTL27, CDK3, MACROH2A1, PCDHB5, RPL23, PTPRCAP, GHDC, OSGEP, LY6G5B, TRAK1, ERAP2, ATP4B, ARIH2, KLHL12, AHSG, GABRB1, XKR9, PKMYT1, NCR3LG1, MRPS26, MROH6, MIEF2, ZFC3H1, RNF180, NKX6-3, OSTN, FOXD2, BEST3, SHISA4, GINM1, TMEM220, YES1, SAP25, GUF1, RPL15, MAK, C4orf33, N4BP2, LKAAEAR1, PRR12, PPAT, PHACTR3, BLOC1S2, LAPTM5, MRTFB, ADGRA3, TRIM44, BCL2, NAA25, DYNC2I1, HTR2B, STK17A, ALLC, MSI1, LINGO4, PSMB10, SOCS3, CORO7, TUBG1, MRNIP, SLC49A3, PPP1R13L, SLC7A9, CEND1, OR3A2, LRTOMT, THOP1, TRIM7, ABL1, H3C13, C16orf46, SLC9A3, ANKRD9, GET3, GSTT2, LHB, HLA-DQA2, CMKLR1, GSTM3, HSPBAP1, RALGAPA1, NHLH2, RELB, AAMDC, ZNF396, ELK3, LRRFIP2, IPCEF1, TSEN34, PLCL1, GORASP1, TRPC4AP, ATP5F1C, RTBDN, INTS3, ARHGAP22, SLC30A9, INAVA, YBX3, PIK3CG, TMEM209, MIA3, TTC32, GTF3C1, AMACR, ARHGAP26, EXOC3L2, ZNF783, UNC5CL, ARL8A, MICOS13, SEC14L5, BUD31, SHLD1, MET, CCDC3, CHKB, TIPRL, SNN, CLIP1, GLIPR1L1, SPACDR, EVI2A, ZSCAN31, TMED1, TMEM216, RSPH3, TMEM41A, TMEM53, CCDC77, GPD1L, LEKR1, TXNRD2, GDA, GIMAP8, PPIL3, BCL2L2, NDUFS7, SYNGR4, PILRB, GIPC3, HAPSTR1, BHLHA15, LTF, ZBTB5, DDX47, VAMP2, NBPF10, CLIC5, ATP5PB, TECPR1, BCAS3, ADGRF5, UQCRB, MDK, FBXL5, C4A, PCDHGA6, RIOK3, PDCD6, IFNAR2, ANO7, LCTL, CYB561, ADCK5, MXD3, STIM1, DSN1, UTP15, ZSCAN21, ZBED6, MYO18B, STON1, WWC1, LDHAL6A, MCOLN2, SIX5, SURF1, GMCL1, POLR1B, AKTIP, AK5, CXCR2, WFIKKN1, SERGEF, ACP6, MDFIC, BANF1, DCAF6, UBL5, SLC44A1, CATSPERZ, GRIK1, MCUR1, BANK1, SNX31, ZNF181, KYAT3, SNF8, SLC25A44, GANAB, NSA2, PLOD2, ZNF391, CASP3, SYT4, PELO, RRAS, DUS1L, PSME3, EME2, HMX1, FTSJ3, HPS6, PIP4K2B, ADCY5, ZNF593, ZNF445, VEZF1, MIIP, ZNF385B, PACRGL, GRK5, XRRA1, SULT1C2, RAN, HEATR3, SERHL2, WDR4, PIGZ, EPM2A, MITF, ADH1B, SERTAD3, PNLDC1, SFXN4, NR1H2, ATP5F1A, SELL, ATP9A, TMEM70, BRD8, LYSMD4, HAGH, TTLL6, PCM1, ZBTB7B, LYPD3, TMEM121, NSFL1C, SOHLH1, KRI1, SLC2A9, ZNF678, HSPA14, LCN9, CD151, SNRNP27, HBS1L, EMCN, SLC26A2, NTPCR, ELP3, ATP5PO, WNT4, CDH22, IFT38, GNG10, SKIC2, EMC10, AK8, POLR3D, C1orf159, VSTM4, KANSL2, RAD51AP1, EIF2S1, TRIM63, AARSD1, HOXD1, C12orf71, KCNF1, CCL15, ZNRF3, FHAD1, ACTMAP, PKD1, OR7A5, PPHLN1, CNN1, SPARCL1, CCDC40, HSD17B13, SLC9D1, JAG2, ERGIC3, ALAS1, WDR41, HYLS1, DHRS7, SERAC1, EPC1, EPC2, PIWIL2, NEDD9, ANXA5, RBMXL1, STRN4, RPAP1, ESPNL, PDE1C, CCDC181, GDAP1L1, CHCHD6, DYRK4, EMC4, VARS2, KRT81, PIGN, KIAA1328, PGPEP1L, SNX27, PCDHGB1, MAP3K1, COL21A1, GOSR1, CDK5RAP1, AEBP2, PPP1R21, RBAK, JSRP1, TUBB6, SSC4D, KATNIP, MRPL20, SLC25A51, COL13A1, C5orf34, ITIH4, HMG20B, MRPS21, HSPA4, SYT16, SEC31A, TP63, AUP1, NUP54, PPA1, IL18RAP, DDX11, SAAL1, EEF2, FCER1A, SLC25A13, ZNF425, DCAF10, ERAP1, ADRB2, TRIB3, MCM8, NDUFA7, ACTR8, HBEGF, PLPPR1, UBE2S, TIPARP, NPAS2, TMEM266, SPEF1, ZNF670, CDKN2AIP, PRSS35, ITGB4, DHX29, RAB39A, ZP3, DNAJC30, MZT2A, AIFM2, CNOT2, TPM2, SNTB2, ALPK3, MINDY3, ZXDC, GSC, TRAPPC13, SYPL2, ANKRD30B, RPS27L, SV2A, DRICH1, TOP6BL, WRAP73, TOP3B, ZNF544, PLK5, GTF2B, MEIOB, GSTO2, CFAP52, CCDC127, SNX19, DOCK10, ZNF281, NAPRT, ALG10, SLC2A11, APOBEC3G, HSPB6, PDPK1, ATG4B, GNMT, CENPV, SLC25A15, TBC1D26, SLC1A7, GUCA1B, IER5, CLSPN, MRPL19, FBXO36, FOXF1, ZNF843, PABPN1, CDH24, ARL16, KLF7, COX7A1, CAMKMT, PPP1R1C, ZFP1, CKAP5, ACSM1, TBX2, PDE6D, TEX26, FIGNL1, SKI, CYP2A7, P2RX6, PXDC1, PEX11G, ZNF568, GNLY, BORCS7, MAMSTR, GSTA1, ZNF253, SLC40A1, CHD1L, TAOK3, R3HCC1, TOPBP1, GPR21, DFFB, THEM6, FAM161B, ZNF177, SPATA7, GAS2L3, SH2D7, ASAH2B, TMX1, ATP1A4, CPB2, PAXBP1, XRCC1, LPIN1, SPATA18, CBR4, ANGPTL8, RSRP1, SLC24A1, TAOK1, CIDEB, CNDP1, ZNF302, PMS2, CCDC191, CFAP276, PHPT1, IFNA2, ZBTB24, TIMM13, PSRC1, SEH1L, CTSF, RFWD3, FBL, MAP4K1, LDAH, ACHE, RTL6, SUMO3, ENPP1, RIOK2, FOXD4, STOML3, BKGD, WNT3, PCSK6, FANCC, DMXL2, PSMD11, COA1, AGA, PLEKHH2, PSMG1, RUBCNL, CPSF1, SIRPB2, NOS2, GPR62, KLK10, HINT2, GSTP1, AGBL3, RNF169, SP8, C12orf60, ITGAE, OAS2, HLA-C, B4GALNT4, OXER1, AXDND1, POLR1G, RASGEF1A, CX3CL1, CNRIP1, CYB5B, PLEKHF1, PCP4, SESN3, NMRK1, UROD, CLEC4M, ALDH8A1, LDHC, UBE2G2, SPRR2D, ARL17A, BTBD1, MRS2, TMEM254, ANKRD18B, CNGA1, SUMF1, EFHB, RIMS4, MINAR1, RNF187, FAS, VPS53, FAM228B, TIPIN, KHNYN, MEFV, PRPH2, TPK1, PHF1, FABP1, FLYWCH2, GOLGA6L4, STEAP3, RND3, FAM149A, HLA-DMB, LARS2, SLC22A4, RAD51C, CSPG5, MGARP, NOP10, DBF4B, MAN1B1, GTF2H5, CDCA3, NLRP2, PARP16, RPL14, UCHL3, GALNT14, UBXN2A, TTLL4, NDUFV1, FN3KRP, ZNF34, PCDHA10, AP1G2, SLC6A3, FRS3, ASRGL1, RSF1, ST3GAL2, STK32B, SLC60A2, NPIPA5, LLGL1, NRXN1, IL18R1, LYG1, ZGPAT, IFITM10, NOC4L, EFCAB5, INAFM1, TALDO1, GNA14, MRPS14, RUFY1, CHRNE, KCNK10, TEX9, NECAB1, SVBP, DRC1, NUDT14, SNRPE, AGAP4, SEMA5B, ROPN1B, MTMR3, ARL17B, VWDE, SLC27A6, SCN11A, KANSL1, RPS26, STX17, ZBED11, WARS2, QRSL1, ARSI, DHRS1, TRIM16, NKX6-1, CYTH3, MEIOC, RAB37, MSTN, POPDC2, CYP4A11, USP14, PPP1R9A, PRSS36, RPS18, CD6, SNAI1, ARPP19, LYRM4, TEDC2, SFXN3, OTOGL, FASTKD1, BCO2, GBP3, DOK6, DHDDS, CD36, NCKIPSD, ZNF786, ITGB3BP, OXCT1, CHPT1, ATP11B, APC2, SGCB, QTGAL, WNT10A, CYSRT1, KNOP1, FUCA2, JKAMP, TPM4, SLC27A1, PPP4R3B, CCDC169, FAM234B, BEND6, IL33R, USH1C, SPATA25, MTF1, ZFP30, DSP, ERBB2, GPATCH1, TTC1, GON7, TADA3, SMNDC1, FLG2, SUZ12, CERS5, RAB17, SLC25A4, CFAP119, HLA-DRB5, ECT2L, CSGALNACT2, GSTO1, HMBOX1, LDLRAD3, RXRB, OXTR, PARP3, TUT4, DVL3, ZBTB35, MFN1, PSMD12, MAP1LC3A, WDR88, TMEM63C, WDR11, DHX33, IFIT1, RWDD3, HMX2, SMKR1, ARSB, ZNF671, ZBP1, ELAVL3, ANKRD18A, ZNF320, P2RY6, YEATS4, MTERF3, DNAJC15, MOB3B, KCTD20, SNRPF, POLE4, CCDC69, FBXO7, MRC1, LRMDA, RWDD2B, ZNF730, IFI27L2, C1QB, SIX6, C6orf118, HSD11B2, MSTO1, RAET1G, HLA-DRB1, TUBG2, ZNF680, F2RL1, FOXD4L6, SHPK, C1orf162, GLCE, DNAL1, TBC1D2, LONP1, FREM3, TBC1D4, LRP8, ASTN2, KLK14, DTD2, USP42, SLC15A3, EXOSC8, MGAM, TBC1D5, GNB3, LRRC37A, GAP43, SLC35F2, ZFP37, NUDT4, IQCB1, HEMK1, SHISAL2B, PLIN1, TLCD5, ABI1, DSCC1, HAS1, EARS2, KLRC3, FEZ2, DMTN, C1QTNF6, SMDT1, IQSEC1, PLIN4, ADAMTS18, NDST1, RNF41, CYP2D6, ESPL1, ARHGEF18, SLC46A2, RRP15, ALDH1L1, RPL23A, TXNL4B, TNFAIP6, SULT1C4, TAF8, PTPRK, LLGL2, ACTR10, KANK2, KLHDC4, COA6, NFATC3, MAEL, BCL6, ZNF534, KIF11, SAMD10, GSTT1, COX11, SRARP, ADCK2, KRABD1, TMIE, ATP6V0C, PTPN1, ELOVL1, CCL2, ANKRD36, CHRNA5, LAMTOR1, ALDH1A3, UBE2G1, TRIM69, FAM114A2, AMER2, UACA, ZNF20, CHURC1, POGLUT1, PIP5K1B, NUDC, NDUFS5, TAS2R4, SLC25A16, ZNF19, RABL2B, ZSWIM7, ATXN10, STAT4, CAMLG, ATP5MC2, TRAPPC4, MPPE1, WFDC3, SMIM12, TRIM73, ZCRB1, PLPP7, TMEM50B, RBL2, PPIE, SCRN2, INPP1, TET1, FRMPD2, RNF152, TSPAN33, PACRG, RALGAPA2, ZNF404, PITPNB, NKD2, SEC23B, CRTAP, FAM171B, NAF1, GRIN3A, CC2D2A, CC2D1A, SASH1, WWC2, HK2, LCLAT1, LACC1, MORN4, STAC3, DISP1, TNK2, PTPN14, C19orf47, PLB1, PERP, TST, SPHK1, CCDC32, VHL, RNF13, SIRAL2, VPS13A, KCNN4, BTN3A2, TEN1, THOC6, TXN2, BPHL, PLTP, UBASH3B, RPS6, ZNF517, ATXN7L3B, RDH13, ERICH6, ECI2, PRR13, RAPGEF3, AKAIN1, OPA3, GSTM4, FHL5, MEOX2, SLC44A3, LGALS7, FOLH1, NHLRC4, BCL10, DNAJB14, WDR49, RIC3, CCDC25, MBLAC1, RCC1, FDCSP, GABRG2, GEM, TUBAL3, DHRS11, SHPRH, FAM227A, STK35, CHD3, NPHP3, TMEM222, STX3, ICAM3, SELENOS, USP18, TSSK4, SETD9, PPP1R35, PDLIM7, IFT46, LIAT1, MMP19, TECPR2, NUDT19, HAUS4, ASAH2, AP1AR, ZNF696, MFGE8, RABL2A, APIP, RPH3AL, TMEM80, CD40, C16orf95, DECR2, MAP3K7CL, SOX7, ZMAT4, FDXR, SEMA4G, ZNF155, PIGG, GATM, SDHC, WDR3, ANKRD27, PDE4B, ATIC, ZNF251, NECAB2, CBL, TIMP4, S100A10, FLG, ASPSCR1, NPIPA3, CRYBG3, SLC36A1, TRMO, CIAO1, PCDH8, ZNF638, UST, COA5, SUSD1, SFPQ, MTCH1, RFC4, CERS1, LRRIQ3, NRGN, GALNT11, IGFL4, MYL7, NCAPG, RIC8B, NDUFA3, COQ4, TNRC6A, FLOT2, KCNS3, CPA1, AP3B2, GPN1, MAD1L1, ATG7, CPLX1, RCBTB1, EDEM3, ITPKA, YY1, BCR, NOVA1, ANGPTL6, ABCC11, BMP8A, CLOCK, ITFG2, PSMD13, IGFBPL1, MMP3, MYCBP, UPK3B, KIAA1549L, MPV17L2, SNORC, SULT2B1, CCDC134, ADA2, LCNL1, DNMBP, SDHB, ZNF561, SDSL, SAMD14, CWC15, POM121C, TXNDC15, FBH1, SYCN, NIBAN1, ZNF85, RNF175, PARP4, PLEC, SLC25A32, NBEAL2, ITPR1, IQCJ-SCHIP1, CDON, RGR, LCN12, CATSPERG, LYRM2, PRODH, FBF1, ADAT3, PTTG1, CRYZ, SPATA20, TSTD1, ASL, KAT8, ARRDC5, PGGHG, SYMPK, NUP85, NOL6, SLC35D4, NDUFA6, LRRCC1, CLK4, LY6G5C, RNF139, YIPF7, FGF9, LRRC8A, EXOC3, INPP5E, SMYD4, CHMP1A, CDK5R1, ZNF23, ZNF491, ZNF395, ARHGEF10L, RXRG, ATG10, TMEM92, RPA2, ARHGDIA, RNF7, DGCR6, H2BC17, C8orf76, TMEM252, USP2, CLXN, CLDN4, TOR2A, PRIM1, TRPM1, TUFM, CFAP97, FREM1, CTNNAL1, MATN2, PILRA, TREX1, WDR17, CCDC82, NANOS3, ANAPC7, FAM47E, ATAD3A, HNRNPA2B1, BUD13, PTPRN, FMO3, SLC71A2, EZH1, POLR2J, ALKAL1, MRTO4, CRNN, MTOR, MLF1, TMEM171, CDK9, MGAT4A, C11orf58, ZNF76, CA9, TNFRSF19, CYP4F3, CCNC, MYRFL, ECRG4, CDC42SE2, IGSF21, ARHGEF19, HIPK2, CDC26, EIF4E, CCDC154, RNF34, TRIP4, KNCN, MAN2C1, PPP1R12A, SYNGR1, NDE1, SPCS3, NAXE, THY1, ANAPC5, MANEA, PHOSPHO2, ACVR1C, NHERF1, MRPL51, H1-2, POLR2J2, PRPSAP2, KGD4, CAPN9, RESP18, WNT5B, C8G, ATP2C2, KLHL22, RPL12, TDRD3, COMMD2, CTSS, BGLAP, SIGLEC12, ANO5, ZDHHC19, OR2L3, PHKG1, HCK, DUSP2, DDT, ZNF257, NBPF3, VSIG2, COLGALT2, FAR1, LY6G6C, MC1R, BTNL8, ARG2, CD22, TRMT44, EXOSC5, AVP, APBA2, UQCC6, NIT2, EEF1AKMT2, ERCC6L2, STEAP2, SCG3, VPS28, TMEM119, PDGFRB, RC3H1, PCMTD2, MAP6D1, HLA-DPB1, PUM2, CLRN3, MPZL3, ERMAP, FTCDNL1, AVL9, DMBX1, ZBTB10, HERC1, RHOT1, CFAP410, MYL12B, SNIP1, GORASP2, ARHGEF28, HMBS, ZSCAN32, ERV3-1, LAMA5, RSRC1, BLTP2, UTP25, RPP25L, RRP12, AKIRIN2, CTBS, ZNF282, GPRIN2, CRYGN, NEUROD2, FCSK, RIF1, FBP1, CNOT9, RPS24, P4HB, ELAC2, RPRD1B, EMILIN3, MRC2, CES1, SIKE1, NT5C3A, RNPEPL1, CDK4, LRRC59, SYT12, CRIPTO, IFT80, PTPRF, UPK3A, OST4, PI4K2A, CYP4V2, TSLIG2, ARPP21, SRD5A3, CNMD, JAK3, CRAT, FOXRED1, LMOD3, ENTPD2, OSBPL9, TIMM10, GTF2A1L, PRDM2, CDYL2, ZNF793, TRAP1, ZNF383, IGF2BP2, BUB1B, LGALS8, RIGI, KLRG1, HIGD2A, TNS2, MRPS12, NAGA, RBP4, EIF2A, NUTM2A, VPS11, ASNSD1, ASB6, NIPBL, PRELID1, CCT2, MRPL21, INPP5F, SPTBN4, MTERF4, UFSP2, CENPM, AP1S1, THOC3, NAT1, POLI, EEF1AKMT3, NKX3-1, RPL9, ARC, COX6B2, SLC2A14, SLC31A1, ATAD3B, ZNF117, CHAF1A, IFT57, THNSL2, FKBP7, C1QBP, FABP7, CPT1B, CLEC2B, L3HYPDH, DLD, UMAD1, ALOX15, SLC25A22, OCEL1, TCF7L2, UPK3BL1, SLC8B1, SLC15A2, HESX1, NODAL, GRSF1, ZCWPW1, RBM19, MUC20, XAB2, MASTL, SNX32, HLA-DPA1, ANAPC13, C11orf24, ZBTB7C, SMTNL1, MOB3A, JAKMIP3, CIMIP2A, RASA2, PDCD1LG2, LRWD1, ZNF514, PVRIG, MORN5, NDUFAB1, CROCC, TEX10, MARVELD2, ITGA2, C19orf53, COX17, LEMD1, TTC23, TTC12, C2CD2L, ANO10, CHMP1B, ISOC1, SEMA7A, OPN1SW, CDHR3, SLC25A36, GPR55, CELF5, MKRN3, CD9, CSGALNACT1, SFTPD, NPDC1, TRIM56, SCUBE1, UCK1, TOMM7, SLC25A46, CMTM8, MRPL38, STK4, METTL23, SLC35A5, CENPQ, PTGR1
Column: 41467_2019_11968_MOESM10_ESM.xlsx-Brain_Hypothalamus-gene_name
Caption: associated with GERD after Bonferroni correction for 19,427 genes tested (P < 2.57 × 10−**6**)  Supplementary Data 6

Paper: PMC6746768 (part 2 of 4)
